Paper: PMC11389394
Source: Rummagene, which extracts columns of genes from supplementary tables. Genes are given as human symbols even where the study used another organism, and not in the table's order.

Column: mbio.02100-24.nxml-TABLE_1-Abbreviation
Genes (7): ZC3HAV1, OAS1, DAXX, NCOA7, LY6E, CH25H, CD74
